Gene lists read by software from the paper's tables and supplementary files (Rummagene). Names were converted to human gene symbols, whatever the organism studied; row order is not kept.

Genes (11): ACTL9 AMDHD2 CACNA1A CPEB2 DOCK4 LRP1 MAML3 NBPF15 OR2T35 PCGF6 TFAP2C
Column: PJMS-34-540.nxml--Family_A
Caption: IV-5, family B (III-3, III-6) and family C (III-9, IV-4) in genes mentioned in **Table-II**  List of genes identified and extracted from WES dataGeneMAML3PCGF6TFAP2CFamily BNBPF16ACTL9CACNA1ADOCK4CPEB2Family CAMDHD2OR2T35LRP1

Paper: PMC6041554
